Source: Rummagene, which extracts columns of genes from supplementary tables. Genes are given as human symbols even where the study used another organism, and not in the table's order.

Genes (680): SAT1, GANC, CYP27C1, CYP4V2, DUSP19, ACADSB, OXCT1, IMPA2, ENO2, HADH, DPYS, GALK1, PTPRS, PC, ZDHHC24, GRHPR, PTPN12, PRPS2, DUSP9, PDE4A, JMJD7-PLA2G4B, PGD, LPCAT4, NUDT14, UCK1, PYCR2, HK1, CYP51A1, SRM, SQLE, SUV39H2, PDE10A, ACADS, ACSL1, MLYCD, GMPPB, UCKL1, PTPRC, FGGY, ADA2, ECHS1, ASAH2, HSD17B7, OAT, PLAAT3, SSH2, NAT8, PRPS1, NAT9, GCAT, ZDHHC7, NME1, DBT, ELOVL5, TK1, FTCD, NAA50, SPHK2, PXYLP1, MGLL, UROC1, AFMID, ACSL3, PTPN18, PDE4C, FN3KRP, PHPT1, PTDSS2, PRODH, CSAD, KMT5C, PTPRM, CDC14A, PTEN, PLD3, ALDH3A2, ADK, DUSP11, PDE1C, MTMR14, ACSS3, PTGR1, ASRGL1, PLB1, AOC2, SELENOI, PLA2G6, TKTL1, SIRT4, LIPT1, AHCYL1, EYA2, LCLAT1, FADS1, HK3, NAA40, CAD, ACOT13, SUCLA2, EPM2A, PNPO, PLPP6, IDH1, NME7, PTPDC1, ACP3, PLPPR2, FBP1, SETD1B, NSDHL, HSD17B10, MTAP, SCCPDH, ADSL, INPP5F, PCYT1A, NSD1, LPCAT1, ZDHHC3, DUSP3, TPI1, NOL9, TKT, SETDB1, GATM, TXNRD2, DTYMK, PDE6H, ZDHHC17, PDE8B, NT5C2, NME6, PTPRR, OGFOD3, CDA, AHCY, PYCR3, PDE6G, PTPN5, ADH5, GUK1, MTMR6, PLA2G4B, TPK1, ENTPD4, ENTPD2, ACP6, PTPN21, ZDHHC1, DLST, LYPLA2, PNPLA3, NME2, UGP2, PCYT1B, MBOAT7, ADH1B, BCAT1, ALDH8A1, SPR, MSMO1, PDHB, ACADL, ALDH3A1, ACAA2, LPIN1, OGDH, PLA2G4C, CDC25B, TKFC, TXNRD3, GAD2, DUSP21, DUSP16, MVD, AGPAT4, EZH2, RHOBTB3, GART, CYP26B1, SLX1A, ADH4, SMS, DGUOK, PGK1, PGM1, HSD17B2, ALDH7A1, MDP1, PFKM, ALDH3B2, DUSP5, ACP2, CBS, ACADVL, NMNAT2, PDE9A, NSD2, ENTPD1, ACSL4, ACP1, SHMT1, PLPPR4, HACD2, ACAT2, ZDHHC22, HK2, SMYD3, SARDH, SSH1, OLAH, PLA2G3, NT5C1A, NUDT17, CKM, UAP1, ACOX3, CANT1, PFKP, PLA2G10, ACOT6, GLYCTK, RPE, QDPR, ACOT11, KMT5A, UPB1, ECI2, SPTLC2, PRODH2, NT5DC3, TNS2, LIPA, PFKL, NAA60, ADA, DUSP2, ADH1A, SMYD2, DCTPP1, ECI1, ACER1, GLB1, PTPN22, HKDC1, PLA2G1B, GAA, ALDH1A3, PCK2, TXNRD1, GOT1, AOX1, DHCR24, BCKDHB, ATP5F1B, UCK2, PORCN, ALDH1B1, FADS3, ZDHHC11, PTPN14, NMNAT3, DLD, UBASH3B, PTPRK, GMPR, GMPPA, ZDHHC8, ZDHHC13, DUSP23, ACP4, SMPD3, IDH2, ACSL6, NUDT4, HAGHL, CYP20A1, DGAT1, PTPRO, GCH1, CYP2E1, NAA80, DHFR, PGK2, PLPP2, NANP, PGM2, GOT2, AKR1A1, NME3, RRM2, CERK, NT5C3B, CTPS1, PTPRD, CEL, AGPAT5, PLD1, PDE6B, PDE8A, SMPD2, PTPN6, CTH, TYMP, ASAH1, GSTZ1, NUDT11, DPYD, KYNU, PTPN20, ACSS1, PTP4A1, MBOAT2, DUSP15, PRDM6, NT5E, PTPN1, PAOX, RFK, FAM20B, HACD4, COQ6, ACSBG1, ZDHHC6, PTP4A3, PTPRE, PTP4A2, PKLR, PYCR1, MTHFS, SETD2, PTPN9, PLA2G12A, SGPP2, DAO, ENPP1, AKR1B1, NUDT10, RRM1, MVK, HMGCL, DCK, MAT2A, MOGAT3, PLA2G15, HACD1, ENO1, LYPLA1, GAD1, EHMT2, IMPA1, ACSS2, CMPK1, NANS, OXSM, ACOT12, PTPN2, PDE6A, DGAT2, EYA3, SETD7, DUT, ACAA1, CLYBL, NUDT5, MECR, CHPT1, GMPS, PLPPR5, PLA2G2F, AGPAT3, ENO3, MTHFR, PAICS, PTPN4, TKTL2, MTMR3, TMLHE, PDE3B, CDC25A, CHDH, EHHADH, ENTPD6, CAT, DUSP28, NAT10, PLA2G2A, GLUD1, PDE2A, CDS2, DUSP22, PDE4B, PNP, ZDHHC23, HPRT1, HIBCH, ABHD6, PLD2, ACOX1, GLUL, GBA2, AGPAT2, PTPRJ, COASY, PRDM2, PSAT1, FN3K, LPCAT2, PLPP5, PTPRF, PTPN11, DOT1L, FAN1, UMPS, KYAT1, AASDHPPT, ENPP3, PLD4, NSD3, DUSP4, NUDT16, MTM1, UGT8, LHPP, PTPRU, RPIA, PTPMT1, NT5C1B, PCK1, OXCT2, PTPN23, ME2, ZDHHC18, SUV39H1, CDKN3, ME3, SMPD1, ADH7, DUSP18, MIOX, CPT2, GAPDH, PPCDC, FDPS, GPI, ADH6, ACP5, DHFR2, CDO1, PTPRA, PHGDH, PTPRT, ACOT9, SETD1A, PDE1A, DNAJC6, PTPRG, GGPS1, ACSBG2, ESCO2, PTPRB, TYMS, MAOB, FADS2, SGPP1, ESCO1, GMPR2, SLC27A2, CYP26A1, HYKK, CDS1, TAT, ELOVL6, PTPN7, PAH, SMPD4, CRLS1, PKM, FASN, YKT6, TECR, SCD, PTPRN2, KMT5B, CARNS1, FBP2, AHCYL2, PDE1B, PLA2G4F, EHMT1, PDE11A, PDE4D, ZDHHC9, CMAS, BPNT2, ENTPD7, PRDM7, PDE7A, HACD3, SOAT1, ZDHHC2, GAPDHS, PTPRZ1, PDHA2, LYPLAL1, EYA4, GCK, CDC14B, NME1-NME2, AMDHD1, ALDH2, UPP2, ZDHHC20, TRMO, PECR, ME1, SCD5, NT5C3A, PRDM9, ODC1, CMPK2, AADAT, PDE3A, NNMT, ZDHHC19, NAA10, SPHK1, NT5C, ALDH4A1, MAT1A, KHK, ZDHHC14, HSD17B1, BCKDHA, AACS, MTHFD2L, ZDHHC4, GPD1, AOC3, KMT2A, DUSP10, CDC25C, RRM2B, ISYNA1, PLA2G2E, XDH, PLPPR3, HSD17B8, PDE5A, ALDH18A1, MTHFD2, HMGCLL1, PLPP7, ENPP7, UGDH, LPCAT3, CKMT1B, UPP1, HADHB, PDE6C, PTPN3, GBA1, ABAT, CEPT1, DEGS2, CKB, AMD1, LPIN3, GCLC, PLPP1, ACADM, SETD3, PLPP4, SHMT2, ZDHHC12, AGPAT1, FIG4, PRPS1L1, MTHFD1, PDHA1, PLA2G4A, LPGAT1, SLX1B, ABHD5, PTPRH, PLA2G2D, KMT2C, DDC, NT5M, LSG1, GCDH, TECRL, NUDT7, MTMR8, ASPG, ASH1L, ZDHHC21, DUSP7, SETDB2, GALE, MTMR4, NMNAT1, MAOA, PPCS, ABHD12, BBOX1, KMT2E, HHAT, SOAT2, ITPA, PLCE1, CKMT1A, PTDSS1, DUSP12, ALDH9A1, HSD17B11, ZDHHC16, DUSP8, CS, ALDH6A1, RPAP2, PLA2G5, NAT14, MBOAT1, ENTPD3, PLPP3, SRD5A3, ACSL5, DUSP26, FH, AASS, EYA1, DMGDH, EZH1, GPD1L, LCT, SETMAR, KYAT3, ALDH5A1, CTPS2, MTMR1, PCCA, MTMR7, DEGS1, GDA, ADO, FLAD1, SAT2, DHODH, DUSP1, PTPN13, CKMT2, ST3GAL4, ACAT1, CTDSPL2, ZDHHC15, NME4, DUSP6, SACM1L, NUDT1, ZDHHC5, MTMR2, NAT16, ESD, HSD17B12, DHTKD1, ENTPD5, ATIC, HSD17B6, GLUD2, LPIN2, SSH3, MTHFD1L, PCCB, HADHA, PDE7B, NUDT19, MTR, BCAT2, TK2
Column: 1752-0509-6-114-S13.xls-Sheet1-Unnamed_1
Caption: complete overview of present genes in the metabolic network is provided in Additional file **13**  Additional file 13Gene expression annotation. The identification of human heart tissue specific reactions requires a tissue specific gene expression profile. We obtained gene expression samples from different gene expression data available from Gene Expression Omnibus, including GDS181 and GSE1145. This table provides gene expression information annotated to metabolic reactions of the cardiomyocyte network. Each reaction identifier refers to a compartment localisation of the respective metabolic reaction. Furthermore, each entry in the table provides information about annotated Ensemble Gene ID, Geo Dataset ID, Geo Sample ID, Probeset ID, Gene ID, gene expression value and detection call. The information of gene expression status can be obtained from the column “Detection call”. Each expression is either categorized as present (P), absent (A) or M (marginal). We further considered genes as expressed for gene expression values with a cut-off greater than 100  Click here for file

Genes (685): GCK, PTP4A2, PTPRA, SELENOI, SRM, MAT1A, MLYCD, DEGS2, INPP5F, GPI, ACSS2, PLD2, LPIN1, UGDH, DUSP5, ACP4, DUSP2, ALDH18A1, CHPT1, HACD2, CDC25C, ZDHHC20, NME4, ZDHHC13, ZDHHC16, AOC2, PDE9A, AMDHD1, DAO, CMPK2, ZDHHC22, PNPLA3, PLPP4, PLA2G2E, HACD1, EHMT1, UROC1, NAT16, SETD1A, CAD, SETDB1, XDH, HKDC1, ECHS1, UCK1, NT5C1B, UMPS, KYAT1, UPP2, AGPAT3, MSMO1, PLPP5, LCLAT1, BCKDHA, GAA, PTPN5, UCK2, SETD1B, PTGR1, CPT2, YKT6, TYMS, SHMT1, PCK1, SSH3, NT5C1A, SIRT4, ASAH2, SRD5A3, HK2, PTPRS, ENO1, ACAT2, GANC, PDE7B, PLA2G10, PLA2G2A, ME2, SMYD3, PTPRK, PDE10A, MTMR4, PCCB, NUDT16, RRM2B, HSD17B6, PTPRC, ADH7, HADH, CYP20A1, ECI2, SETD2, NSD1, CYP2E1, NAT9, PTPRJ, MGAM, MVD, ADH1C, DHTKD1, NUDT14, NUDT17, AASDHPPT, ACSL1, TECR, MVK, EYA3, CERK, NANS, SPHK1, MTR, ENTPD6, IDH2, TMLHE, BCAT2, UAP1, NT5C, PLA2G3, PFKL, PDE6C, TECRL, TXNRD2, PTPRM, ZDHHC11, MIOX, NUDT18, SETDB2, ADH5, GALE, NOL9, GMPPB, UGP2, CBS, HSD17B7, HSD17B10, NUDT11, GCDH, ESCO1, ACOT9, SLC27A2, ME1, GLYCTK, GCLC, LPCAT3, NT5M, CDO1, GSTZ1, MTHFD2, PTPN3, FLAD1, NAT8, PDE2A, PNP, LPGAT1, PDE1A, PTP4A3, ACADS, DGUOK, BCAT1, FADS1, NMNAT1, GCAT, PFKM, HSD17B8, NNMT, SSH1, PTP4A1, EHMT2, LPCAT2, PTPN9, PGM1, ENTPD7, SQLE, PLAAT3, PTPN6, DUSP16, DHODH, SUV39H2, SGPP1, PLPP1, PORCN, TKFC, DUSP6, SPR, OGDH, PECR, ENTPD5, FN3K, PDHA1, HSD17B12, HIBCH, LIPA, KMT2B, GDA, PTPRB, PCK2, UBASH3B, FADS3, DUSP26, CKMT1A, COASY, ASH1L, MTAP, GMPS, TPI1, CKM, SETD3, MBOAT2, TKT, RRM2, ACSS1, MBOAT1, PRPS1, ELOVL5, ALDH4A1, ZDHHC6, AOC3, ASPG, AHCY, GCH1, IMPA1, PDE4C, SMPD2, PTPRG, ACOT13, HSD17B1, KMT5A, PTPRH, NSDHL, ABHD5, ACP1, ITPA, ENPP1, CMAS, LIPT1, NME2, AGPAT1, EPM2A, PTPN14, PFKP, ZDHHC19, DGAT2, PCCA, SMPD1, LPCAT1, DPYD, RPAP2, OXCT1, CAT, TKTL2, MTM1, BPNT2, OAT, NME3, MAOA, TXNRD1, CYP51A1, PRDM6, PYCR1, TRMO, CHDH, GART, PTPRF, PRDM2, SCCPDH, ASAH1, ACOX1, PYCR3, MAT2A, DUSP21, ADK, DUSP10, NAA60, OGFOD3, MECR, SACM1L, PDE5A, CDC14A, ZDHHC3, PRDM9, ACSBG1, PDE7A, NSD2, PLA2G2D, PLA2G4C, LPCAT4, SUCLA2, DUSP11, SUV39H1, ST3GAL4, CDS1, PDE11A, DUT, SLX1A, MAOB, SAT1, GATM, CYP4V2, NME1-NME2, ACAA1, ACADM, IMPA2, DUSP18, ABAT, HK3, ACAA2, PTDSS2, DHFR2, PTPN18, MTMR14, CYP27C1, GLUL, DEGS1, GLUD1, GOT2, TKTL1, NUDT3, ALDH6A1, DGAT1, PDE4D, PDE8A, ZDHHC21, ZDHHC9, EZH2, PTPRO, AHCYL2, NME7, LYPLAL1, CMPK1, PSAT1, SMYD2, ELOVL6, PC, AADAT, TPK1, NUDT7, ACOT12, AKR1A1, NT5DC3, ACADL, FIG4, ALDH9A1, PTPMT1, PLD1, LHPP, MTMR7, HMGCLL1, GMPR2, ALDH1B1, COQ6, PDE4A, KMT5C, ACSL6, GPD1L, PDHB, ZDHHC8, ZDHHC7, PCYT1B, UCKL1, AGPAT4, UPP1, LYPLA2, MTMR6, ACOX3, TK2, MTMR3, RFK, DUSP15, DUSP7, GAD1, PRODH2, DPYS, SARDH, PLA2G6, PLPPR3, CEPT1, MTMR1, PLA2G15, SETMAR, CKB, SOAT1, HHAT, PLPP2, GAD2, MOGAT3, PDE3B, CTDSPL2, MTHFR, MTMR2, QDPR, KYAT3, FAM20B, PDE3A, PPCDC, HK1, NME6, PLPPR5, ADA, NSD3, EYA4, ALDH8A1, CLYBL, PHPT1, ACOT11, FBP2, ALDH1A3, ZDHHC18, ZDHHC4, RPE, PDE1C, ACER1, PTPDC1, PDHA2, PDE1B, FGGY, OLAH, SMPD4, ATP5F1B, GBA2, ASAH2B, ACADSB, FASN, AASS, PKM, DNAJC6, KMT2A, ALDH3A2, CTPS2, ENTPD2, GALK1, LSG1, PLPP7, PTPRZ1, FADS2, LYPLA1, CKMT2, NAA50, GGPS1, PTDSS1, KYNU, NAA10, DUSP22, DHFR, ADA2, NMNAT3, MTHFD1L, CDKN3, HADHA, PLA2G1B, ZDHHC2, PTPN1, ACP5, ALDH3A1, DUSP12, FBP1, CARNS1, CDC25B, CS, FDPS, GAPDHS, ACAT1, PLPPR2, NUDT19, ACSL4, TPTE, NUDT1, PLA2G12A, DUSP14, PRPS2, LPIN2, MTMR8, BCKDHB, HYKK, ACADVL, ADSL, ENPP3, PTPRN2, PLCE1, PGK2, CANT1, GOT1, PPT2, PRODH, PLPPR4, GPD1, PRPS1L1, ACSBG2, DMGDH, AMD1, PAICS, ISYNA1, PGM2, PTPN7, MGLL, NAA40, AFMID, ADH1A, SMS, PDE8B, CRLS1, PXYLP1, ENO2, RPIA, DUSP9, PTPN2, NAT14, PTPRT, DCK, PAOX, KHK, TXNRD3, GMPR, PTPN23, ZDHHC12, EZH1, PLD3, PRDM7, NT5C3A, ALDH5A1, KMT2C, DOT1L, PDE6H, PAH, DUSP23, SMPD3, MTHFS, SOAT2, PYCR2, HSD17B2, PLA2G5, PLA2G4F, ZDHHC17, HADHB, GBA1, PNPO, ASRGL1, HMGCL, OXCT2, RRM1, PGK1, CSAD, MTHFD2L, EYA2, AACS, AGPAT5, SPTLC2, DUSP28, PTPRR, FH, FTCD, DUSP4, ADH1B, CDA, GLB1, PTPN4, ESCO2, PTPN21, DUSP3, ZDHHC14, PDE6G, NUDT4, TNS2, PLPP6, ADH4, AGPAT2, EYA1, PTPN20, PTPRD, GLUD2, CTH, ZDHHC1, DDC, ALDH2, SHMT2, FN3KRP, PTPN11, HAGHL, DHCR24, DBT, ABHD6, ENTPD3, KMT2E, PLA2G4A, ENTPD1, SCD, ACP3, TAT, ZDHHC24, PKLR, NANP, PLA2G4B, PLB1, CEL, CTPS1, ALDH7A1, NT5E, NT5C3B, SETD7, GMPPA, ATIC, AKR1B1, CYP26B1, CDC25A, OXSM, ZDHHC15, ECI1, SSH2, CDC14B, ME3, DCTPP1, IDH1, ZDHHC5, ADO, UPB1, RHOBTB3, ACP6, TYMP, LCT, TK1, ESD, PPCS, KMT5B, DLST, PLA2G2F, ZDHHC23, ACP2, PDE4B, HACD3, ABHD12, PLPP3, PTPRE, SPHK2, PDE6B, GAPDH, DLD, NUDT5, BBOX1, HPRT1, PTPN12, AHCYL1, MBOAT7, DUSP19, DUSP8, SCD5, HACD4, PHGDH, UGT8, CDS2, GRHPR, SGPP2, DTYMK, ENO3, ADH6, ENTPD4, PDE6A, ACOT6, PLD4, ENPP7, PGD, SAT2, NT5C2, ACSS3, EHHADH, HSD17B11, PTPRU, MDP1, PTPN22, ODC1, GUK1, NAT10, PCYT1A, NMNAT2, AOX1, ALDH3B2, LPIN3, PTEN, DUSP1, ACSL3, NUDT10, FAN1, PTPN13, MTHFD1, ACSL5, CYP26A1, NME1
Column: 1752-0509-6-114-S13.xls-Sheet1-Unnamed_5

Paper: PMC3568067
